Paper: PMC3643820
Gene lists read by software from the paper's tables and supplementary files (Rummagene). Names were converted to human gene symbols, whatever the organism studied; row order is not kept.

Column: 1471-2164-14-205-S1.xlsx-L1-Official_name; 1471-2164-14-205-S1.xlsx-L1sense-Official_name; 1471-2164-14-205-S1.xlsx-L1antisense-Official_name
Caption: related to the topics of interest and were performed between March 2005 and October 20**1**  Additional file 1: Table S1Validated case and control samples and results from each experiment  Click here for file
Genes (178): GRN ELAVL1 CCND1 PHF8 CXCR4 H3Y1 FOXM1 VIM KCNMA1 CDK8 BTG1 MAPK3 SOX2 AATF FOXA1 SMAD4 DDX39B ZNF263 ZNF703 MMP14 COP1 ETV1 AGO4 KDM4B SNAI1 DDX39A PRKCI SP3 CD81 EED NELFE CD82 PRMT1 ESRP1 MYC PRMT5 TUT1 ITGA3 CCNT2 ZNF148 NSD2 ATM ELP1 MDH2 MDC1 YAP1 STAT1 MRPL58 IGF2 PPRC1 CDK19 SRF OPTN FOSL2 IKBKB CD44 CTNNB1 RUNX1 WASF3 ERBB3 AGO2 MYB FOXF2 CBX4 SUZ12 PRDM14 POU5F1 NELFCD CDH1 COPS5 KDM1A GAPDH RBM38 XIAP HDAC1 EGLN2 HNF4A NMNAT1 AREG ESR1 BAP1 AR BMPR2 SOX11 SPDEF SDHB DUOX1 STAU1 RBP2 NET1 CSNK1A1 KDM1B PIR STAT3 MTDH NKX2-3 DSG2 RPS14 RARA KDM2A EGR4 HOXA9 HOXC6 NUTM1 BACH1 TRIM33 TP53 WT1 ERG HPRT1 HMGB1 EZH2 CBFA2T3 GNE KISS1R MED26 CEBPB TFAP2C TAL1 NFAT5 SRA1 HK2 NOX1 PPARA TARDBP SETD7 NOS2 QKI FAP IRF4 CDK9 KEAP1 ESRP2 BMI1 BHLHE40 HIF1A PBX1 PPIB TP63 UPF1 SF1 BRCA1 SND1 AGO1 EGR3 SATB1 NME2 GATA3 SLAMF7 DEGS1 STK33 YY1 CDK4 CKS1B ELF5 NELFB HTATSF1 HSF1 SON TOP1 IGF2BP1 HDAC2 PSIP1 RELA NELFA KDM3A CREBZF CDX2 PITX2 MAPK1 HES6 DGCR8 KAT8 CBFB CCNT1 AGO3 HNRNPA2B1 CDR2
